Paper: PMC9315307 (part 2 of 2)
Source: Rummagene, which extracts columns of genes from supplementary tables. Genes are given as human symbols even where the study used another organism, and not in the table's order.

Column: Table3.XLSX-Subtype_B_vs_subtype_C-ID
Caption: Click here for additional data file
Genes (2363): HES6, NUP107, CLEC14A, DHX37, TSPAN18, LARS2, TMEM97, LRRC32, STX2, PPP1R3C, NEXN, SLC30A1, CNGA3, ESCO2, HYOU1, CR2, EIF5A, TLR7, PBX3, MAOB, SOX17, LPP, APOA2, SLC12A8, FKBP14, C12orf57, TMEM185B, CH25H, ARL6IP6, ARRDC4, TRIB3, KIF23, NAP1L3, THBS2, TOM1L1, GNA14, TOMM40, ESM1, IFRD2, EIF2S2, NFASC, MT1X, KIF21A, PSMC4, MCM10, DPYSL2, LHX6, LSR, MANEAL, ZFPM2, LPAR1, ZSCAN18, ANXA6, CRIM1, GEMIN4, BNC2, KDELR2, PLAT, DYSF, EPSTI1, TMEM88, C2, KIF2C, SP5, RPS6KA1, DLX3, TGFB1I1, HMGN1, RANBP1, CD69, CEACAM1, ANTXR2, CHRM2, FLNC, CSTF2, HEATR1, FASTKD5, DBN1, CEP72, CANT1, RYR3, CLIP4, ITM2A, TIMELESS, GRP, GPX2, DSN1, KRT16, TIPIN, PDGFRB, GRB7, DNMT3B, PKP3, LYL1, RCAN2, POLE, PHYHD1, HOXA11, PDZK1IP1, SLCO2A1, TC2N, BCL2L12, STARD10, ARFGEF2, NCALD, TMC5, DHX34, PAICS, CMA1, PEG3, EPM2A, DES, WDR12, IGFBP5, SGCE, TTLL7, SHISA3, NCAPG, UBE2E2, FLAD1, SMTN, FGL2, EIF4EBP1, IL1B, ENG, CXCL12, KIT, CXCL17, KCNJ8, VIM, BCHE, PSMG1, BHMT2, MAPK13, PBK, HDAC4, TROAP, MT2A, TNC, CD248, ZBTB47, TRIM22, TCF4, HPDL, KIF20A, MLLT11, GRPEL1, INSIG1, SKP2, HOXC9, RAI2, ASB5, ASB2, GPC6, PDE7B, LRFN4, GEN1, STOM, C1orf54, PLAC9, CCDC138, MAGEA10, S100A14, RND1, CBFB, PRR7, NOLC1, TUBA1A, SCN7A, CPA3, MRPL15, PKP2, ARMCX1, MRM1, GDF15, C1orf162, HSPA2, USH1C, SFRP4, MRPL12, VLDLR, ASCL2, SETBP1, WWC3, ENAH, HNRNPL, PLN, SLC25A4, FANCI, DUSP1, RAB9B, C4BPA, SHCBP1, TPX2, FMO2, RASSF7, A4GALT, FYCO1, LDB2, PLCD4, PRKCI, RHPN2, NEIL3, MKI67, NIP7, SLC7A5, ARL4D, MRGPRF, SACK1H, ANGPTL2, CRB3, NOC2L, PHB1, POLA2, LTBP1, APOLD1, SLC25A15, PTGES2, TCEAL8, PAK4, ECT2, FBN1, POU6F1, GNAO1, AHCY, SVEP1, TRPC1, ACACB, FRK, COL21A1, RAB17, CYS1, CDA, SORCS2, PRIM1, NME1, STT3A, DOCK11, PARVA, FOXS1, RBM28, ALG3, IL20RA, KCNN3, TAC3, PNCK, TCF19, DEPDC1B, MAB21L2, GIMAP6, ZDHHC12, POLR2H, NDRG2, RAMP1, SFRP1, HNRNPAB, TMEM119, HMGA1, SGIP1, CD1C, NRN1, CSRP1, CBX4, FGFR4, ASPA, ZMYND19, DSCC1, PALLD, COXFA4L3, GINS2, ARNT2, MMP1, SLC31A1, LRFN5, FKBP4, RSPO3, TMEM132A, SPINT1, PLEKHG4, TMPRSS3, PLXDC2, PRPH, SVIL, YBX2, COL3A1, TOX3, P2RY8, AURKA, CLDN4, PDGFC, RFTN1, MRPS17, CPE, GPR35, SLIT2, GFRA2, E2F7, GRTP1, JAZF1, LYVE1, DCN, DKK3, SLC9A9, HMGB2, PDE8B, MXRA7, F13A1, HOXB2, GINS3, ARHGEF16, LPAR4, CHMP4C, ACOX2, VPREB3, OCLN, TSHZ3, RDX, FUCA2, TSEN54, TSHZ2, XPO5, GFUS, CENPN, RAB6B, ALG8, PAM, MAGEE1, B3GNT3, NARS2, GAL3ST1, ANGPT1, OVOL2, FANCD2, UBE2T, SASS6, FILIP1, CADM3, RARRES2, WFS1, SATB2, CHEK1, SEMA3C, ENTPD1, PLA2G4C, ITPR3, C3, BICC1, FGFRL1, GHR, TAC1, CDCA3, ITGA7, MINPP1, DACT1, ETV4, PATL1, CYC1, ZNF165, APOD, RAB11FIP4, ADAM33, CLIC1, SLC11A2, RPUSD1, OMD, CPSF3, ATAD2, PRMT1, KRT6B, MTA2, CELSR3, CFB, EID2B, PLCXD3, TPM2, PRAME, SNRPA1, SGCD, PDE9A, ALDH18A1, EPS8L3, E2F2, NRXN3, TRO, SPTBN2, ARID3A, MIPEP, MTHFD1, TTC28, ICAM2, PRSS16, POP4, ENTPD6, MID2, CYP2W1, DNAJC9, ALDH3B2, MAP1A, SMPX, LRRC45, RELN, ADH1B, PPIL1, RASSF2, ADCYAP1, HTATIP2, CPXM2, ARHGEF17, SLC7A1, BTC, SACK1D, PHLDA3, DIP2C, DIAPH3, NPTX2, DUSP26, FLNA, CASQ2, LUM, HOXC11, DZIP1, CLDN2, CRYAB, CHAC2, ZNF468, GK, SPINT2, LYPLA2, RFC3, NTN1, GINS4, STK32B, KL, THBD, CNKSR1, GJB3, PODN, CCNB2, ID4, PLK4, FBXL22, PTGFR, VCL, MYEOV, OSBPL3, ANKDD1A, ADRA2A, TMEM63A, ALAS1, EXOSC4, RGS4, ANKRD50, SCARA3, CKS1B, GPM6A, ASPN, RHOV, CYBA, CCNO, CENPH, PYGM, PIGU, PENK, ATP13A2, SYNPO2, MKX, LPL, DEPDC1, HHLA2, RBMS1, CFL2, DPY19L2, COL15A1, SASH1, PSMG3, RNASEH2A, NUDT5, ACTG2, THSD7B, GPNMB, PFAS, PBXIP1, FRZB, TGFBR2, UCHL1, CHAF1B, KPNA2, UHRF1, MBOAT1, KERA, MCM3, EMCN, GIMAP8, EFNA4, MN1, TAGLN, TMEM47, MASTL, BUB3, BTG2, GSTM2, RRAS, UBA6, SATB1, SHMT2, TNFSF9, MAP1B, SLC24A3, POPDC1, FGF7, NUP155, PCDH9, OLFML1, PRKAR2B, HNF4G, PTPN3, CHORDC1, CDH19, KRT15, SLC35F5, CXCL9, CITED2, ARHGEF19, ACP1, FCRLA, RHOBTB3, ROR2, TCF21, GNLY, PDIA4, BAIAP2L2, MGP, CRISPLD1, SAC3D1, GJB2, RPA3, LMTK2, TOP2A, MRPL13, PCDHB5, COL9A2, MMP11, MYOCD, ATP1A2, MFGE8, DARS2, MAOA, CLEC1A, LSG1, AQP11, CYBRD1, SLMAP, CCNB1, RHOB, PTGER1, PIGO, DPEP2, POLQ, RIMS3, TARBP2, TNNT1, PLEK2, NSUN2, MARS2, CDC25A, PSRC1, PDK4, CCT6A, POLR1C, RBPMS, FAT4, CCL2, ST6GALNAC5, SORBS1, IRF6, KIF24, ANGPTL7, EIF4E3, TACSTD2, FSTL1, TMEM177, MAL2, FBLN1, CHEK2, KCNMB1, SMPDL3B, CALCRL, RYR2, FLVCR1, PCP4, CCR7, ESAM, NCAPH, BDKRB1, CYP1B1, CAV1, VWF, DMBT1, FABP4, ZNF135, RTN4R, FAM135A, PLEKHH1, PCDH18, GMNN, CRTAC1, PCYT2, ABCA9, FOSB, TIMP4, PTGIS, MAGEA1, NBL1, DENND2A, LDB3, ZNF518B, WDR4, AGTR1, TYMS, SLC9A2, POP1, GFPT2, HSPB8, ABLIM3, LONRF2, FUT4, FEZ1, C1GALT1, PRND, MCM2, STAT1, UGT8, C2orf15, LAMC1, COASY, TUSC3, VEGFC, OXCT1, VSNL1, SHROOM4, CCDC150, TRIM28, PTGS2, CDCA4, LIG1, WNT2B, SULT2B1, DSC2, PSMD14, FRMD6, GART, TCEAL4, RRM1, EPDR1, FERMT1, DCLRE1A, DCLK2, CLDN3, COL1A2, ITGA5, BARX1, PRRG2, TTK, ST14, SLCO1B3, RASEF, DDC, CDH1, PARD6B, LGI4, FAM111B, ATP2B4, TACC3, LTC4S, CSDC2, GIMAP1, TMEM106C, ZNF367, CDCA5, LRRC59, CRISPLD2, GIMAP7, FRY, S100A11, MXRA8, HPRT1, PRKDC, MRPL48, CENPI, SEH1L, AUTS2, KLHL5, RASD2, HDGF, AP1S2, OLFML3, CNTN4, CXCL2, EGR2, LIPH, DNAJC18, MAMLD1, TSPAN4, HMGCS1, SGPP2, PDCD2L, NXN, SPAG5, CBLC, RSRC1, LAMA4, PRKG1, ENPP2, NUP37, HSPA12B, KLF9, DHCR7, NUDT15, HOXA5, SMC4, CCDC69, EXOSC8, RNPEP, FREM1, ERBB2, GLB1L2, DHCR24, ANKRD29, FXYD6, KCNA5, GAP43, SLC28A3, RBPMS2, DCLK1, LEMD1, TMEM61, ITGA8, RDM1, SPRING1, XKR4, EBP, TPM1, SCUBE2, NUP188, LSM5, PPP1R12A, KLHDC8B, GPD2, LAD1, PDGFRL, SH3PXD2A, RCE1, CRIP2, TIMP2, TWIST2, C1orf116, PLLP, TMEM144, UST, DNAJB11, EFNA1, GAS1, HIC1, TBC1D19, EID1, ZNF415, DNAJB4, NEGR1, DDAH1, TMEM38B, LY96, DSTN, FBXO5, SLC25A22, SMOC2, PPP3CB, MAD2L1, FDPS, SAAL1, HOXB5, ENTPD2, PTGDS, ELOVL4, CLN6, ERAL1, DIO2, AP1S1, TMPO, GPBAR1, ITIH5, HOXA10, S100B, RRAD, RBP5, ABI3BP, COL16A1, COL8A1, SFXN2, ZNF154, GLDC, C1S, EFS, IFNG, MED24, HMGB3, AIFM1, LAMA2, OSR1, AP1S3, LMO1, ITGBL1, ARHGEF5, CLDN18, PI16, DPT, SRPX, GSTM3, DEGS2, S100A9, CD1E, DGAT2, SCARB1, XYLB, GARIN5A, YDJC, WDR43, FANCG, GBP5, PNPO, SERPING1, SLC25A39, BAK1, PTN, ST6GALNAC6, FHL2, RNASE1, ZDHHC23, DDIT4L, FGF2, CNR1, SYT4, CD37, SFMBT1, TMTC4, ELMO3, PCDHB4, INMT, OSBPL5, TMEM33, A2M, CSPG4, PAPLN, SLC67A1, ATIC, OAS1, ATP7B, CXCL1, HSPB7, ESPL1, IARS2, RASSF6, IL11RA, CNTN1, FBXO17, DBF4, IL22RA1, DIAPH1, FIRRM, CHI3L2, SLBP, POLA1, CCNF, ANKRD6, HELLS, LAMC2, ZWILCH, PRUNE2, ABCA1, MPDZ, PPARG, FIBIN, BRI3BP, PDIA6, SPARC, MSN, CHRDL2, KCNH2, CDK5, IL1R1, SEMA4G, PECAM1, NCAPD2, S100A16, TCEAL7, CGN, NDFIP2, MCCC2, CKAP5, LETM1, RAD54B, CSF1R, ARHGAP10, EMILIN1, DIXDC1, MAP7, AURKB, KCTD12, BGN, AXL, STK35, HEG1, POLR2D, CCDC51, TFAM, CDCA2, CST1, PPP1R14A, CXADR, DDX21, CD48, LSM4, HSPD1, PTHLH, TMEM62, AEBP1, MRAS, SACK1F, ASCC3, MMP15, DDOST, RAB3IP, PROS1, PIERCE1, ECHDC2, LDLR, PCBP3, FNBP1L, CAMK1D, RAB25, C5orf34, C1orf74, LAMB2, PFN2, WTIP, CARTPT, LAYN, THY1, SLC2A1, RAE1, PGM3, IGFBP7, SREBF1, SORBS2, EBF3, BATF2, RIMS1, MTFR1, BUB1B, ARHGEF6, CDH3, KCNA1, ASPHD1, IGF2BP3, ASF1B, B4GALT3, CFH, SNRPD1, SYDE1, CAP2, NTN4, APEH, SOX9, SGCA, CDC20, FSTL3, RUVBL2, RASL12, SLC25A13, HOXA4, MAGEA4, FRMD5, DORIP1, PSAT1, SLC8A2, MTX1, PTPRM, NRXN2, DNMT1, SFRP2, HSD17B6, RBM24, CDX2, TRIM31, PRSS22, LMOD3, PIK3CB, C1QTNF3, PHLDA2, EXPH5, COX7A1, ASL, TCF7L1, EDEM2, TGFBR3, CKB, AFAP1L2, EPN3, HSPA14, TIE1, GNAI1, ABHD12, RECK, SLIT3, GLS2, CYTL1, LRRC49, DNA2, TLCD1, APOO, ODC1, GPRC5A, ACTA2, HSPB2, FAM91A1, GAS6, GEM, S100A7, GPM6B, TOX, SH3BGR, NXT2, NFIX, ARHGAP11A, MYH11, HSPE1, MEST, MAMDC2, GPX7, VIL1, CLCN2, CLIC4, PRSS2, ARHGEF10, LRRFIP1, CCDC80, VEGFA, MAGEA12, LIFR, HOXC13, PRSS8, HMGCR, FAM149A, ZNF521, ABCA3, RIPK4, SP6, PLS1, ETV7, BYSL, HSD11B1, SCRN1, NAP1L5, ZWINT, PCSK5, NCAPG2, SLC9A3, RSPH1, PTTG1, AKAP12, SNAP91, GBP2, HMGA2, IKBKE, BEX4, KCNS3, CTF1, VAMP5, RHPN1, TOP1MT, SHANK3, CBX6, FOXJ1, CXCL10, CCDC134, SNX10, MET, HABP2, SLC35B1, HTRA1, TK1, NRAS, GREM1, MRPL50, TMEM184A, NCBP1, PSD, CDH16, BLM, PGR, HEPH, STMN1, CORO2A, EBPL, CSNK2A1, PBX1, PSMB10, NRK, TMEM45B, SLC1A5, PMP2, PDZRN4, PGAM5, CNN1, FOXP2, FBLN2, LRRC17, NBEA, NLGN1, CHGA, COL11A1, CASP5, MRTO4, PPP1R1A, WFDC1, MRPL37, LIN9, GREM2, FMOD, EDNRA, SNRPN, CIRBP, GLYCTK, DAAM1, INCENP, NISCH, SSBP2, PRC1, TNN, MGST1, PLTP, EBF1, B3GNT5, YEATS4, MPPED2, F12, OGN, PLEKHH2, TESC, PDZD4, AKAP6, TMC6, ABHD11, SOCS2, ZNF593, MXD3, CD99L2, TFDP1, ELN, CMTM4, HIGD1B, CYP2J2, ALDH5A1, STARD3, TRIP13, PPM1F, SLC4A11, MYOM1, PTGS1, PDGFRA, JAM3, ABHD3, SLC5A6, PCDH19, AMMECR1, ETNK1, CAD, CDO1, RFWD3, CYB5B, NUAK1, ZNF217, ZBTB20, SLPI, SPIRE1, TJP3, TFPI2, MYB, PHLDB2, NOVA1, ZEB2, LIX1L, ILF2, SLC37A1, BUB1, CACNA1H, UCKL1, PRDM8, LY6E, OLFM4, G6PD, SSRP1, PIP5K1B, CDKN2A, EHF, COMP, PPP1R16B, PDZD8, ATP4A, CC2D2A, PSPH, RGMA, WASF3, STIP1, GFRA1, CASQ1, FNBP1, RAD54L, CKS2, LXN, ERBB3, COL6A1, MLXIPL, SEC23B, NANS, DUS1L, ANGPTL1, PI3, FARSA, CD2AP, IRAG1, CDKN1C, PLEKHO1, LMOD1, PEAR1, HSD11B2, SORD, FNDC5, TPST1, FOLR2, EMP3, NRTN, NFIB, PPP1R16A, NLGN2, CHAC1, KCTD10, CALD1, NAALADL1, DMKN, CCNE2, CDS1, FGF10, RASGRP2, SERPINB1, TOMM34, C1orf210, BAG3, LY86, UBE2S, ID1, CALCOCO1, ALPK2, TGFBI, MRPL38, IRAK1, CCL20, LOXL4, FOXD2, RAB31, TNS1, SNRPC, RILPL1, GPT2, KCTD15, EPHA1, GGT5, ACTC1, TLE4, MT1M, DPY19L1, LYPLA1, EPHB2, TAP1, RUNDC3B, PCSK9, SNCG, NHERF1, TACC1, PTGER3, RCC1, ABCC9, RCBTB2, CCDC136, CNTNAP1, FCER1A, ENOPH1, FBXL7, SLC19A1, RPP25, DMPK, EVL, E2F3, MYO10, BID, RTKN2, OLFML2A, SDC2, KLRB1, CYSLTR1, DSG2, RTN4IP1, FA2H, KIF14, TSPYL5, SCN4B, DYNC1I1, COL6A3, EGR1, CEP43, CCND1, GSS, DONSON, IRX2, TEK, SPC24, MCAT, CCL18, STAB1, MAGEA6, SPARCL1, INTS8, VIPR2, REEP2, EXO1, MVK, PDLIM7, PRNP, PCOLCE, GSTM5, LMNB2, ITGA9, REEP1, GNG11, AQP1, ARHGAP24, IGFBP4, LRCH2, GPSM2, MT1E, MRPS26, MYADM, PERP, DOK6, OLFM1, ASPM, EML1, MEOX2, PLEKHA4, CCDC146, SEMA3G, KIF4A, CDH5, GRHL2, EVPL, LARP6, GFOD1, MFAP5, POF1B, GKN1, FXYD3, NUP35, MMP9, PHLDB1, SACK1B, ENOX1, WDR76, MTHFD2, MRPL47, PLAGL1, ENTPD7, PARP1, HK2, CASP6, FXYD1, SRPK1, TRIM6, LAMB3, MS4A7, PAK6, KRT6A, POLD1, AGPAT2, FGFR3, CXCL3, GRHL3, HNF4A, PRSS23, TUBG1, RFC4, MARVELD2, KLF5, KRT23, HAS3, DHFR, TSPAN7, TMEM54, PITPNM1, MND1, PMP22, MEF2C, TMEM63B, KCNK2, TMEFF2, PTGER2, VRK1, CYP2S1, HOXD13, EPHA7, TCEAL1, CACNA1C, CLU, CDKN3, CDC42EP1, ERCC6L, BEX2, PMPCA, ERMP1, PAXIP1, EFTUD2, RAMP2, RBMS3, XRCC3, CLEC11A, APOBEC3B, LGI1, SOD3, GJB1, FAM107A, GPR162, GYG1, FILIP1L, CYB561, GIMAP4, EMP1, RAB32, DSP, CLEC10A, ZIC2, GYPC, GPX3, SF3B3, KIAA0408, MRPL14, MCM5, CYYR1, CPXM1, PRICKLE1, DTNA, SV2A, FEN1, GNPDA2, TMPRSS2, SCARA5, ILK, NR2F2, LTF, SLC6A14, SH2D4A, PRKAB2, RNASE6, STXBP2, TOR2A, TTLL12, DCHS1, CEP15, BANK1, PTPRB, TCEAL3, RPRM, MDK, UTP18, FGD5, ENO1, GNG7, DIRAS3, MMP3, CYP27B1, CLDN11, ADRM1, SFN, DDR2, NUF2, ADAMDEC1, CENPL, RCC2, SYT11, TMEM139, BCL2L15, UCHL3, NR3C2, PREP, LGALS1, RNF43, CDC42EP3, KLHL3, HNRNPF, KIF2A, SLC25A12, FAM124A, WWTR1, CHRDL1, UNC5CL, ATAD3A, FAAH, DYNC2I2, BRCA1, SCD, POLE2, GADD45B, TMEM100, SEMA3A, RRM2, CENPF, SAMD11, NNAT, PKIG, MPDU1, PRELID1, VCAN, REG4, KCTD5, PUS1, PJA2, PFKP, SRXN1, TNFRSF10A, PCCB, NIPSNAP3B, PRPF19, DAB2, FNDC1, CD79A, TRIM15, GFPT1, KRT19, PKMYT1, TBC1D7, PDLIM3, LIPF, EPHA4, AFMID, PUSL1, GINS1, EXOSC5, LMNB1, IGF2BP1, AP1G2, RRS1, HJURP, ZBTB4, MTHFD1L, GDF10, TFRC, CCL11, HDAC1, BEX1, SYNGR1, PRIMA1, STMN2, ABCB1, TAP2, RSPO1, ROR1, C14orf132, EEF1E1, SEMA6A, HPGD, NTF3, RHOQ, PTBP2, AGRN, IGF2BP2, LCN2, PPP1CA, CCDC3, PTCHD1, DSEL, LRRK2, PDZRN3, DCXR, CCDC102A, MAP6, FBLN5, LMO2, HMCN1, CABLES2, MYBL2, CPEB1, CFD, OLFML2B, PDE2A, CCT5, TRAIP, MPZL2, ADORA2B, LGI2, RAD51, C7, REM1, GMDS, AGMAT, SEZ6L2, CCDC107, PDLIM4, CHRD, RACGAP1, TMT1A, CPAP, GZMK, PPIF, SERP2, PUS7, CCDC106, CDT1, CSE1L, RASL11B, RMI1, IL32, IPO4, CNNM4, SST, PSMD3, CENPO, RRP9, GCHFR, COL4A6, GLDN, STRA6, SLC16A4, MS4A2, FHL5, MCM6, RSPO2, IL4I1, ECM2, AGPAT4, MARVELD3, COLEC12, LTB, PRR19, NUDT11, NKX2-3, DLC1, KREMEN2, ATP8B4, TSPAN13, VGLL3, TSPAN6, CDC25C, PLCL1, MRPL3, C1QTNF2, JUP, CRLF1, TSC22D3, TNS4, CDC50B, OAS3, ZBTB16, SLC27A2, TMEM125, MGLL, SLC33A2, SCG5, WDR62, RNF180, ULK2, CCL21, NFE2L3, NCBP2, SLC22A17, TSPAN9, TCL1A, MUC13, MSI2, STEAP4, FAM43B, CDH11, GOLT1A, GUF1, PTPRH, SERPINF1, GAD1, STAP2, TMEM41A, HPSE, PRMT3, ACTL6A, CMTM8, C1orf21, ADHFE1, PMAIP1, ZFHX4, GJA4, QSOX2, PCDH17, RGS2, PSMB9, DTX1, RUVBL1, DACT3, RANGAP1, ZNF423, GLT8D2, CHTF18, CDCP1, KNTC1, EZH2, MCC, WSCD2, ARL6IP1, TXNIP, FOXRED2, THBS1, SH3BGRL, PLVAP, ATP10B, DLG3, AOX1, CCT7, NAP1L2, CCNA2, SIM2, KHSRP, CYP2U1, ITPKB, NLGN4X, APOH, SLC35F2, BAIAP2L1, CKMT2, DBI, NHSL3, IQGAP3, CTSK, E2F8, BCL2L1, MAN1C1, CSRP2, KLHL4, SCG2, EFEMP2, TLN1, PLK1, SNAP25, JPH2, ADAM10, FDFT1, PAQR4, HMBS, CACNA2D3, MRPS35, HMMR, SELL, DGAT1, JAM2, WDHD1, ABCA6, ZNF385D, ARK2C, C1QTNF7, LRP8, RASD1, AOC3, VASN, GOT1, SLCO4A1, COL6A2, CD93, IL17RB, SERPINE2, CLDN7, GGH, AGT, MYO19, SLC37A4, MTBP, DHRS2, MVD, ACAT2, ALDH1A3, GJA1, MCAM, TFAP2A, FZD5, E2F5, NCAPD3, ANKS4B, PLP1, EHD2, FZD7, GSPT2, RAB23, ADCY4, SUSD5, CLEC2B, MCM4, PKNOX2, TGFB3, ADH1C, FOXA2, IL33, KCNT2, COL4A4, C1QTNF4, SNCA, MMRN2, ARMCX2, DOLPP1, ID3, MSH2, INTS7, SLC29A2, YIF1B, CKAP2L, FKBP5, ZNF662, GABRP, ATP1B1, EFHD1, COL8A2, PTPN13, PDSS1, TRAF2, TTF2, CENPK, ECE2, CEP55, CNN3, ISL1, CTNNA3, TTYH3, TRIM24, LMO3, DTL, FAM110A, LYAR, HOOK1, SNTB1, BLK, SQLE, COL5A1, MFAP4, CHODL, IGF1, LMO7, AP1M2, TOPBP1, FAM124B, GPI, IGSF9, IL7R, HAND2, ITGB4, PABPC5, EFNA3, IGFBP6, ENDOG, NXPH3, GABARAPL1, PDE3A, FANCB, SRPRB, PRR15, MIX23, MCM8, SMC2, DLG2, TM4SF4, CENPE, P4HB, LTBP4, MS4A1, HOXC10, RNF150, GPC3, NUSAP1, FGFR1, COPZ2, MOCOS, FOXM1, SRD5A1, ANKRD35, NFIA, ITPA, MRPS18A, PALM, GZMB, TOP1, CEACAM5, CLCN5, SPC25, C3orf52, SNRPB, KCNK5, HOXB13, MYLK, POPDC2, FAP, LRRC56, TUBA1C, GNB4, PA2G4, C1QBP, PIP5K1C, SEMA3E, CXCL13, ADRB2, MYO6, POLR1G, COL4A2, HSPB6, DHRS13, KRT18, TMTC1, MT1G, ADAMTS1, CLIC2, F11R, STX3, SULF1, TIMP3, OPLAH, ZYX, SHC4, KCNMA1, NNMT, PRELP, AFF3, FBXO32, CEACAM7, TIMM8A, PRKD1, FGB, MYO9A, MUC1, NOTCH3, CKAP2, TYRP1, NR2F1, RGL1, LLGL2, PSMB3, MYH10, NPY, NUPR1, DNAJB5, NPR2, EDAR, PID1, HOXC6, BRCA2, CLDN5, KIFC1, SOX15, FOXA1, ELF3, CYFIP2, PIK3IP1, C1R, TMEM52, KIF11, HMGCS2, GTF3C5, FERMT2, SMARCA1, RGS5, MAPRE2, F2RL1, PPP1R12B, TTLL4, LIMS2, BRIP1, PDGFD, PGCKA1, CENPM, APLN, REEP4, MTG1, SMPD3, KIF18A, NGFR, TMEM91, RECQL4, MUC5B, RUSC2, MORC4, ITGB1BP2, TMT1B, RASIP1, ATP8B2, RAB11FIP1, ZFP2, SNRPF, SYNE1, DPYSL3, KLHL13, ABCC2, KIF18B, MAGEH1, PLA2G5, STT3B, RERG, SUV39H1, MREG, NFATC4, PPM1M, CDK2, EPS8L1, NME5, TKT, MYOZ3, CDC25B, CD19, EFNA2, MMRN1, ANLN, EPAS1, SERTAD4, STOX2, MYH14, RPN2, HTR2B, NUDCD1, MCM7, GHRL, NDN, RFTN2, CDC7, PPP2R3A, COL14A1, MEOX1, STON1, THBS3, TSHZ1, TRPC4, SH3D19, TMEM71, C1orf53, CCNE1, IDH1, MRPS12, SPOCK1, FBXL6, SLC16A2, MARCKSL1, BIK, E2F1, GLI3, PPM1H, PLEKHG6, CAV2, GPRASP1, RAC3, HEYL, TPSAB1, EIF6, GNPNAT1, CCND2, STIL, MAPK10, PKD2, ATOH8, PAFAH1B3, TMC4, ADH1A, FZD4, SHE, CSTB, MSX2, EME1, COL9A3, ST8SIA1, ISCU, GLIPR1, LSAMP, SLC35H1, HSPB3, DHDH, S100P, NSDHL, TGFA, SMPD2, PRSS3, SPR, KRT80, TWSG1, GCAT, HDC, KRTCAP3, CTSG, HSPB1, KCNE4, LRRC61, PGK1, ITPR1, GABBR1, MDFIC, DPP3, NUP205, SLITRK5, CDCA8, CX3CR1, MARK1, SERPINA1, EPHA2, YPEL5, LIMCH1, SLC25A10, FOXRED1, ITGB3BP, ABCE1, UBE2C, HLF, TMOD1, HOXB9, ISLR, ARL5B, CLIP3, PANK1, CD36, NID1, GRHL1, FOXQ1, PDE1A, PVR, BOC, VIP, NUDT14, KANK2, ITGA1, MAL, HKDC1, SMARCD3, TMEM130, SPON1, FAM110B, KCNB1, KCNK3, KIF15, MYO5C, MELK, ACTN1, VPS25, LDOC1, BIRC5, MYOC, ESRRA, CILP, PPM1G, SLC7A11, EFEMP1, RTKN, PTPRF, CHST7, TUBB6, FUT2, OIP5, PAK1IP1, RAD51AP1, BMPR1B, TCEA3, CCDC92, ANKRD22, RAI14, ADAMTS8, CAND2, C6orf136, PRRX1, MAFB, PIGW, ALDH1B1, C8orf76, GLTPD2, SCRG1, ITPKA, ADAMTSL3, PCNA, GATA5, SLC39A11, THBS4, TACR2, MRPS2, MYL9, FASN, BZW2, SFXN1, NFE2, SOX18, ITGA6, RAP1A, CHST3, CEBPD, PPIH, RBL1, PDRG1, GPR39, ABCA8, ADCY5, CYP39A1, GSN, RBP7, DAAM2, PSMB8, PLSCR4, BNIP3, TMEM141, CIAPIN1, RGS7BP, CDC6, MYOT, CDCA7, CCT2, KLK6, PGD, SH3BP1, NOTUM, MOXD1, HSPH1, CHN1, GJC1, CCDC86, KCNK1, MSRB3, TSPAN2, ITGA2, NOL11, ZNF671, SDF2L1, PKIA, KRT8, MT1H, P2RY14, NXPH4, NUP62CL, GPRIN1, ZNF471, CHDH, CHAF1A, LRG1, OSBPL1A, CBX7, TCEAL2, TNNI3, OTX1, IRAG2, EPB41L3, RFC2, CTSO, PLAGL2, SMAD9, FANCE, PRR11, SRF, FIGNL1, ANK2, UBQLN1, PGM5, CD79B, HOXA2, MEIS1, C3orf18, PCK2, SERPINB5, COL4A5, NIPA1, SCN2B, SIX2, FABP3, ZNF25, FMO1, ARHGAP20, MIF, CADM2, TRAF4, HCFC1R1, THNSL1, FOXF1, TMPRSS4, DBNDD1, CTSF, CRTAP, SSPN, TPI1, NR2F6, SALL4, CXCL11, PLCH1, CENPA, PYCR1, FANCA, TRMT6, GTPBP4, SALL2, NPM3, WWC1, PPAT, FGFBP1, MATCAP2, ARRDC1, CCL19, FOXF2, TLE2, RAMP3, GSTO2, ZNF540, TCEA2, FHL1, ADAM23, GLRB, TRAP1, GTSE1, CXCL5, RFC5, OVOL1, BCL2L2, MST1R, SELP, AMPH, GLI2, TST, SMYD1, NPTX1, MS4A6A, ANXA4, RHOJ, EXOSC3, NDC80, NMU, MMP12, NUDT1, NEK2, DOCK3, CCL23, KLF2, CD52, FHOD3, PEA15, PRICKLE2, TIPE3, MICB, SIPA1L2, CHRNA3, PXDN, STK31, CACNA2D1, FAT3, CCDC34, OAS2, NIPSNAP1, IDI1, FBXO30, MYO5B

Column: Table3.XLSX-Shared_DEGs-FHL1
Caption: Click here for additional data file
Genes (73): SMPD3, OLFM4, MAL, PI3, MT1H, TRIM31, C7, MT1G, DDC, CYBRD1, MUC1, MAMDC2, KIFC1, CEACAM5, ACTG2, ADH1C, IL33, MMRN1, SLC9A2, DES, LIPF, PLLP, SERPINB5, WFDC1, PLS1, MYH11, FXYD3, TPSAB1, HHLA2, PRSS8, ANKS4B, SCD, ITPKA, TMEM100, LCN2, PDZK1IP1, TM4SF4, C1orf116, SCARA5, GKN1, ADH1B, CXCL17, TSPAN7, CCL19, F2RL1, MUC13, TMPRSS2, SPON1, HPGD, DMBT1, PDK4, CLDN18, S100A14, MT1E, GREM2, HNF4G, CYP2S1, TYRP1, ATP10B, GAD1, TMEM125, S100P, SLPI, HMGCS2, FA2H, CLDN3, NMU, GOLT1A, MFAP4, REG4, DSC2, SLC67A1, PTPRH
